Source: Rummagene, which extracts columns of genes from supplementary tables. Genes are given as human symbols even where the study used another organism, and not in the table's order.

Genes (41): PKM MTPN NQO1 CFL1 CNN2 P4HB NME2 PRDX4 EEF2 VDAC2 HSPA8 GSTP1 TUBA4A HSPB1 TXN PDIA3 DSTN S100A10 UBE2S PCBP1 YWHAZ RPSA STRAP TUBB LGALS1 TK1 PRDX1 SOD1 EIF6 MARCKS TPM3 UBC DUT PEBP1 CNN3 ATOX1 TUBA1B CPPED1 HSP90AA1 ANXA2 VCP
Column: 41419_2021_4191_MOESM1_ESM.docx-5-Gene_name
Caption: hit compounds. Details of the primary compound screen can be found in Supplementary Table **S1**  Supplementary Material

Paper: PMC8494907
